Source: Rummagene, which extracts columns of genes from supplementary tables. Genes are given as human symbols even where the study used another organism, and not in the table's order.

Genes (21): AP2A1, AP2A2, ATP5F1C, CLEC3B, CLU, CR1, FCGRT, FUS, GLYR1, HBEGF, MAP1B, MTCH2, NDUFA2, PACS2, PHKB, PICALM, PTK2B, RABEP1, SH3YL1, SPI1, TBC1D7
Column: NIHMS1504106-supplement-Table_S11.xlsx-TWAS-ID
Caption: expression or intronic excision levels were significantly associated with Alzheimer’s disease status (Fig. 5a; **Supplementary Table 11**)

Genes (49): ADGRB2, AGRN, APP, BCAS1, BCL2L1, CDK2AP1, CTNNA1, DCTN1, DLG1, DOCK9, DST, EHMT2, FAM131A, FBXO44, FIS1, GFAP, GNAS, HM13, IFT22, KIDINS220, LMAN2L, MACF1, MAP4K4, MAST3, MBNL2, MBP, METTL26, NCAM1, NDRG2, NDRG4, PAXX, PFKFB3, PFKP, PLD3, PPFIA2, PPP3CA, PRKACB, PTPRS, RNF220, ROGDI, SHTN1, SMARCC2, SORBS1, SPTAN1, SRRM2, TMEM144, TPD52L1, WNK1, ZNF385A
Column: NIHMS1504106-supplement-Table_S8.xlsx-Sheet1-gene_id
Caption: between the two datasets (Pearson’s r=0.35; P <6.75× 10−14) (Fig. 2c; Supplementary Fig. 4; **Supplementary Table 8**)

Genes (216): AARSD1, ACO2, ACSL6, ADCY5, ADCY8, ADD3, ADIPOR2, ANKRD17, ANKRD36C, ANLN, AP1G2, AP3B2, AP3S1, APBA2, APP, ARHGAP5, ATF7IP2, ATG9A, ATP5PF, ATP6V0C, ATP6V1H, AURKAIP1, AZIN1, BCL2L1, BEND6, BFAR, BRD9, BRWD1, BSCL2, CABP1, CACNA1B, CALM3, CAMK2G, CAPS, CBARP, CCDC34, CCDC88A, CD22, CDC42BPA, CDK5, CDKL2, CELF6, CHCHD6, CHD7, CHRAC1, CIRBP, CKMT1B, CLASP2, CLASRP, CLMN, CNOT12, COPS7A, CORT, CRACDL, CRBN, DCTN1, DDA1, DDX25, DENND2A, DNM1, DST, DTNA, DTX3, DYNC1I2, DYNC1LI2, DYRK1B, EGFL7, EIF2S2, EIF4B, EPB41L1, EVL, EXOSC1, FAM168A, FANCL, FBL, FBXL5, FBXW4, FDPS, FNTA, G3BP2, GABRD, GARNL3, GAS7, GDE1, GFAP, GPS2, HHATL, HM13, HNRNPD, HOMEZ, HSF4, ICAM5, IL17RC, INPP5A, ITGA7, KPTN, KTN1, LGI1, LIN37, LPCAT4, LRRC23, LRRC28, LSM1, LSM14B, LUC7L3, MACF1, MAP2K5, MAP4K4, MEIS3, MGLL, MIGA2, MMS19, MOBP, MRPL37, MRPL57, MRPS25, MT1E, MT1G, MT2A, NAB2, NAP1L4, NAT9, NCKAP1, NDRG2, NHERF2, NHP2, NISCH, NMRAL1, NPC1, NRXN1, NUP188, OBSL1, OLFM1, P2RX7, PABPC1L, PARP6, PDIA2, PFKM, PFKP, PHF20, PHYHIP, PIDD1, PKN1, PLEKHB2, PPM1K, PPP1R12A, PPP3CA, PPP6R1, PRPF40B, PTH1R, PXK, RAB11FIP3, RAB3GAP1, RANGAP1, RANGRF, RASSF2, REPS1, RGS11, RGS4, RIMS2, RNF130, RNF157, RNF220, RPL38, RPS3, RTKN, SCG3, SCHIP1, SEC62, SERPINA3, SFI1, SLC30A3, SLC39A4, SLC44A1, SLCO4A1, SMOX, SNAP25, SOD2, SON, SP110, SPARCL1, SREK1, SRM, SRPK2, SRSF5, STRAP, SUN2, SUPT7L, TACC1, TAF1D, TBCB, THOC1, TIMM50, TJAP1, TM6SF1, TMEM14B, TMEM14C, TMEM63B, TNFSF12-TNFSF13, TOLLIP, TPM1, TRAM1, TTC8, U2AF1L4, UBAP2L, UFM1, USE1, VSNL1, WBP2, YWHAE, ZBBX, ZBTB44, ZFAND2A, ZFYVE16, ZNF177, ZSCAN18
Column: NIHMS1504106-supplement-Table_S2.xlsx-Sheet1-gene_id
Caption: with different neuropathologies including 5 with NP, 20 with amyloid, and 48 with NFT (**Supplementary Table 2**)

Paper: PMC6354244
